Paper: PMC6536358
Source: Rummagene, which extracts columns of genes from supplementary tables. Genes are given as human symbols even where the study used another organism, and not in the table's order.

Column: v1.xml-Table_1-Druggable_Writer
Genes (5): DOT1L KMT2A KMT5A SETD2 SETD7
